Gene lists read by software from the paper's tables and supplementary files (Rummagene). Names were converted to human gene symbols, whatever the organism studied; row order is not kept.

Genes (18): ALCAM CEMIP CTNNA1 FLNB LGALS3 LIMS2 MIDN NGEF PHLDB2 PKP3 PLAT RABGEF1 S100A11 S100A4 STMN1 UGDH VCAN WDR1
Column: NIHMS930947-supplement-7.docx-0-Gene

Paper: PMC5957772
